Paper: PMC9874192
Source: Rummagene, which extracts columns of genes from supplementary tables. Genes are given as human symbols even where the study used another organism, and not in the table's order.

Column: IJPH-51-2817.nxml--Unnamed_0
Caption: m.3243A>G mutation could be caused by multiple nuclear DNA defect including gene variations in **Table 5**  The homozygous nuclear genetic variants correlating to myelinloss and epilepsy in WES analysisNRG1RPV1ABCG8HSPA1LIGHMBP2SCN1A
Genes (5): HSPA1L, SCN1A, NRG1, ABCG8, IGHMBP2
